Source: Rummagene, which extracts columns of genes from supplementary tables. Genes are given as human symbols even where the study used another organism, and not in the table's order.

Genes (1718): CDCA2, WFDC2, SETD2, AQP8, YDJC, CACNB3, CPEB1, CRBN, AMZ2, MME, BOLA3, DTNB, SELENBP1, PROM2, MAMDC2, ABTB2, KCNC3, DCBLD1, NAIP, VWA1, CIAPIN1, JPT2, NECAB3, ZMAT3, SEMA4D, PDZD2, SEPTIN1, PLAT, MYO9A, ZNF518A, PODN, ERP29, RPS6KA3, R3HDM4, TRPC6, IGSF5, BMP7, DDIAS, SACK1G, ADRA1A, COL6A3, NT5E, RAPGEF2, INPP5B, SEC14L3, INPP5A, PGF, PPARG, BCL2L15, MXRA5, ACVR1B, NAPA, ADSS2, DPYSL2, CDC42BPG, P2RX4, PLN, RIPK3, TNS3, SLC1A5, PLAGL2, ANKRD12, MACC1, RYR2, PSPH, TEAD3, PSTPIP2, RAD51, RMND5A, LDHA, SMARCA2, GJB1, GALNT6, BACE2, PRMT5, EXO5, PLA2G3, ARSK, DLC1, CYP27B1, SLC16A10, TRIM65, PLOD3, HNF1B, DRAM1, HOOK2, TMED3, SDC4, FAM234B, S100A12, OGN, FBL, NXPE4, TM7SF2, WDR49, CCL2, PLEKHA7, RNF144B, BRI3BP, BTG2, SFN, GRIA3, MORC3, TMEM92, GRB10, CLEC3B, TMEM63B, PRXL2A, SLC6A4, SPP1, N4BP2L1, RUNX1T1, PLEKHD1, DHCR7, TSPAN3, SCNN1G, POC5, PRDM6, MIDN, CADM3, POLI, CDC25C, RPLP0, IGFALS, PGAM1, CHI3L1, KCNE3, ADGRE5, BSPRY, GAR1, ANO10, SSR2, TXNDC16, DDC, NFATC4, C9orf50, TGIF2-RAB5IF, CDS1, EDARADD, HJURP, TRAF4, TXNDC5, ARAP2, CAPN1, ARRB1, ISYNA1, SLC12A2, SESN1, RIPK2, IRAK3, ELAPOR1, PHB1, GRID2IP, NDST1, IGSF8, KIF13A, SLC16A12, VCPIP1, TSPAN4, ITPRID2, PSRC1, ZNF212, CHRNB1, RUSC1, FLT4, CEBPB, CA4, DIAPH3, ELF3, HPN, PPM1H, CSGALNACT1, PREP, MAGI3, SAMD10, FXYD1, NHERF1, CCDC183, CCNB2, NKAP, ELAPOR2, ALPK3, KHSRP, MARK2, CCDC85C, ADAMTS4, PRDX2, LRP3, DGAT2, TTC38, SNX25, MFSD2A, MMP9, ADAM33, TGIF1, MND1, IGSF10, ATP10A, COG2, CMTM4, NTN4, ARGLU1, WNT3A, CASP6, FKBP11, ABHD2, STK39, FGFRL1, TNFRSF19, CLIP1, NKD1, ARHGAP27, CA11, SERINC2, ASPM, DNAJC3, MEX3A, SACK1B, CFHR5, TNFRSF25, GRIA1, AHDC1, TNF, KLHL38, AP1AR, CBARP, SHROOM2, SPRYD7, SATB2, TBX4, ACTN2, PTPRB, ZDHHC3, DAPK1, NAPSA, EFR3A, KANSL1L, GALE, TMEM102, PALS1, PCYT2, PCDHAC2, ATP5F1A, GSTM3, ACSL5, TAPT1, SIRPB2, NLN, CDC20, CYP8B1, SPHK2, PLPPR2, FAM149A, ATP2C2, TBC1D8, SHISA2, TLE4, GNG10, CCDC160, RDH10, NISCH, SCN4B, GPX3, ZRANB1, CXCL12, HERPUD2, TEX2, SMARCA4, MID2, GCDH, TESPA1, AKR1E2, FLNB, CDIP1, HSD17B12, RPS6KA5, ATP5MC2, NCR3LG1, SMOC1, VPS4B, PLSCR4, NBR1, PKP2, LAYN, ABHD11, DOCK3, MAB21L3, AADAC, LTBP4, LPCAT3, NAALAD2, B4GALT6, LRRC59, TMED2, MRPL14, DMXL1, ZSWIM5, BMP1, NR2F1, KBTBD2, CILK1, CLEC9A, SLC7A10, ARHGAP11A, MAP3K20, BTNL2, TRAT1, GFUS, PGD, LARGE2, NAALADL2, ARNT2, GART, MDGA1, HIVEP2, DCLRE1B, HOXD1, COPZ1, ZNF185, SLC27A6, TSPAN15, CCNDBP1, STAG1, CCDC106, TUBB3, PLEKHA4, SASS6, PHF13, CTSC, WNK2, MYBPC2, CCL26, AP1S1, ST8SIA5, TRIP13, BZW2, GALNT5, PEAK1, AGR3, AHCTF1, PIK3C2G, KATNAL1, TMOD1, CLIC5, ECHS1, FPGS, RAB39A, TMEM150C, SMCHD1, CLDN1, CYP39A1, SYT7, JCHAIN, LRRC2, DDX21, ARSA, INHBA, ADAMDEC1, CDC25A, ASF1B, SPECC1, SEC61A1, USP24, MYO7A, CDH6, CCR3, IRX6, GSTA4, PSAT1, SCARA3, ATP6V1C2, FAM13C, FHDC1, ENPP1, GNAI1, TBC1D9, CRYBG2, CDH1, DOCK5, AIF1, GATA2, CDHR2, TADA1, CLK1, HS6ST2, TUT4, SYT8, CHST11, SLC5A6, FOXP4, PITPNC1, SEMA6D, MED13L, GSN, MICALL2, HIPK3, EIF3A, ACKR3, AHNAK, CACNA1D, EPOR, USP33, EDNRA, CASK, HNRNPA3, SFTPB, UBALD2, PKP3, FABP4, EHF, KITLG, TMEM117, MBOAT7, ARHGEF16, RGS5, ADAMTS19, RHPN2, RHOD, NUFIP2, ENPP5, CD1D, ARHGEF37, SELENOP, EXPH5, ETV4, TRPC1, KLHL13, IL15, USP25, DDR2, KPNA3, LGR5, PGC, SLC1A3, ELP2, SUMF2, MANF, HEY1, RACGAP1, RGS6, KCNH2, FZD5, PKM, SOX5, RCAN3, FBXL7, FBXL19, CLDN15, PRG4, CAV1, SLC35B1, B4GALT1, ENC1, SLC27A4, TTYH3, SPRED2, SPINT2, CPED1, TSPAN6, PRKCB, MPP3, TTN, AEN, FRRS1, FBLN7, CHN2, CADM1, LRIG1, PAG1, KRT8, SFXN5, MOXD1, C9orf152, POLR2G, ATRIP, PRKCE, ADAMTSL2, FGFR4, YJU2, ADAMTS17, NFIX, FAT2, CEMIP2, ARHGAP21, STARD8, ZNF215, ASXL3, SLC22A3, ZEB1, LARP1, KMT5C, XPNPEP1, KRTCAP3, PCK2, SLC30A7, EPAS1, KCNN4, SOAT1, KCNQ1, KDELR2, ALDH1L2, NEK2, CCSER2, RMC1, IVL, NIBAN1, ALDH2, TMEM79, PLEK2, SEZ6, ZNF583, MEI1, PLS3, PLEKHA8, AKNA, CCDC66, ALDH1A1, CDH4, SLC26A4, ADGRF5, ALDH4A1, MAOB, SLC38A11, ABCA1, NTMT1, NPR3, PCCB, ZFYVE9, CLDN2, ABCB6, EEF1G, KRIT1, SLCO4A1, NCKAP5, NFKB1, HMMR, RGL3, NEO1, TMEM135, C3AR1, ITPR2, RTL5, ZMYND11, CCDC69, MLEC, GGCX, NOL8, CARD11, TCIM, HHAT, NAPEPLD, DCHS2, TMEM150A, PRSS8, SQLE, CD163, CFTR, LPL, SMAD7, FBXO44, MRGPRF, SORL1, TNFAIP6, CNTLN, CFI, MVD, DNA2, CLDN7, SCG5, FAM135A, DHRS12, PIMREG, UBFD1, LARP1B, MRPL10, IL1RAP, FANCD2, ARHGEF19, DENND5A, DPY19L1, SLC46A1, RBM47, RPL12, CNDP2, LRP8, FOXA2, SCN1B, SORT1, CTSL, TNFSF18, FRK, HAS2, PAFAH1B3, MED6, RRM2, DLG3, AP1M2, MKRN2OS, CRELD2, RNF43, KCTD3, SORBS3, CPM, CYP2S1, PIAS1, SFTPC, NR3C1, IFI30, LHFPL6, TGFB3, MTUS1, SUCLG2, ENPP4, SBF2, TTC39A, KCNMA1, SYCP3, ZNF622, ADAMTS8, PACSIN2, SMIM3, MAGED1, LSM12, BHLHE40, TFCP2L1, TBC1D4, SCN3B, IRF7, SIPA1L2, ID3, GPR176, RGS7BP, DCAF6, LRTM1, TCF12, ARHGEF38, CPOX, HDAC5, EREG, TTC7A, PRPF3, RAPGEF4, PTGS1, LSR, EPHA2, RAB25, PTPN5, MAT2B, LRRC8E, DLGAP5, PTPRN2, GNL3, CCL19, KLHL25, NANS, BCKDHB, SLC2A12, GLS, MEIS2, TTR, B4GAT1, CELSR3, BRIP1, TMPRSS6, REEP6, SMPD2, UHRF1, ACP7, JMJD1C, GPD1L, CHD4, PATL2, EPB41, C1orf210, CREBL2, PARM1, DDO, TMEM141, TMEM144, EPCAM, LDB2, UBE2U, STBD1, SERPINI2, RRP12, PPIB, ADAMTS6, APPL2, CRLF1, CYP27C1, TRAM1, NFIL3, ARHGEF6, MMP11, KPNA2, DUSP6, DOCK8, ARHGAP44, SCEL, SLC6A14, CHRD, NSD2, GALNT3, CLEC5A, ROS1, DUSP26, PDLIM5, SLC17A9, HPGD, C4BPB, MYO16, AKTIP, KIF22, CCRL2, SEC24D, CLCF1, SPTLC3, NEK6, SURF4, MYO5C, ALDOA, GARRE1, UBE2S, TLR2, NEBL, SLC38A10, IPO4, LHPP, MC1R, INAVA, PPP2R5C, ZBTB7B, SRSF9, ANLN, IQSEC1, GPI, ALG12, URB1, NUAK1, ESCO2, HDLBP, LIMCH1, DBP, SLC37A1, PRPF38A, TKFC, MTNR1A, AMOT, EXOSC9, CYP1B1, GLIPR1, CDC6, HIP1R, SERPINE2, GPR155, CD24, PKHD1, SLC25A22, FRRS1L, SDF4, POR, MARF1, MAPK13, PNKD, GHR, UBB, PCBD1, NHP2, ING4, NACC1, ACCS, HMCN1, BMPER, CACNA1C, THEMIS2, RTN1, STX11, FBXO25, ZFHX2, CHDH, GCGR, CIT, FHL2, STT3B, CD8A, PIGR, PRSS22, ZCCHC24, RFX6, CPE, RIOK3, CLEC4D, COL26A1, GOLIM4, RPS19, FOSL1, GPD2, SLC39A7, ACP3, VCAN, USP35, GFPT2, MSI2, DAD1, CEP120, CSKMT, CHST10, RESF1, MTR, FMN1, ITPR1, REV1, RASGRF2, SLC16A14, MUC1, WDR41, FRMD8, ADH7, MPI, CHRNE, SPINT1, SOX4, LRRN3, PPIF, SDF2L1, TRAPPC8, SEC23B, MTURN, SRPX, MYBL2, CACNB2, SLC67A1, HYOU1, AQP9, MPRIP, SOX9, CEP85L, PRKCSH, FIBIN, DDR1, CDH3, SNRPD1, GPRIN2, CACNA1H, SPHK1, UST, TBC1D2B, AGR2, FGD2, SSR4, CDHR5, SLC13A2, TLR10, IGFBP2, EPHA7, SGCA, NOXA1, IL6ST, MOGAT1, KCTD19, CCDC102B, FOXP3, DUOX2, TAF1D, CKAP4, ALDH18A1, SPOCK1, EPB41L4A, PLPP2, UBE2C, MLF1, AP1B1, MAPK8IP1, LCN2, SSH3, PAX8, CALR, TXNIP, UCK2, HMGA1, PALM3, MINAR1, FAM78B, LDLRAP1, STAP2, DENND5B, SDS, AURKB, RPA2, PNRC1, CLINT1, RTN4RL1, SYNE2, KRT23, TBL2, GZMA, DCSTAMP, POLE, CENPK, SLC1A2, MESD, ANO9, TEK, GRIP1, ACAP2, CYP2B6, COLEC12, PDE7A, TPI1, TJP3, SLC16A13, SLC36A4, FRAS1, CNTRL, EIF4B, CARHSP1, GPR174, PPP1R12A, GCNT3, REPS1, WTIP, MELK, TESK2, ADCY5, RCN2, VWA7, DBI, MTMR1, FGF7, TNFSF10, PRDX4, HERC4, STK32B, CDKL1, ARHGAP20, IL1A, ITGB4, ATP6AP1, ETFBKMT, BAIAP2L1, CLCN4, ZMIZ2, EGLN3, ZDHHC17, BRCA1, FBXL3, PPP1R3B, TTC28, SRM, DUSP4, LUM, TICRR, STEAP3, NCOA1, PPP1R14A, ODC1, DENND4A, FAM221B, KDM5B, TBXAS1, ATP13A3, PTPRF, RASSF7, ACAT2, MPZL2, CPEB4, TFRC, FBXO3, CDK2AP1, STAG2, AREG, SIGMAR1, SH3RF3, GJB2, PHLDB2, GATM, USP20, RNF20, TMC4, SDC1, KNTC1, NEDD4L, SLAIN1, STRIP2, SH3GL1, ALPL, ARFGAP3, CDCA8, TNS1, MYRF, ATG2B, FGFR2, TM4SF18, PLXNA4, ARHGAP42, ACSM3, EIF4A1, GRHL1, EPB42, PDGFC, MICAL2, MS4A7, PDIA4, SH3D19, ADH4, FBP2, FMNL2, ATP1B1, SLC46A3, VSNL1, SPTA1, ULK2, VWA2, ZNF70, NR1D1, CSNK2A3, ELOVL1, SRC, ST6GALNAC4, LYPD1, HCK, COQ8A, TOR1AIP1, SLC25A28, RENBP, TREM1, PTK7, FBXO8, HOXA5, CAPRIN1, ARHGAP15, STEAP2, FHIP2B, LMNTD2, KCNJ10, CA12, UNC5CL, PLA1A, DIPK2A, SRCIN1, MOGS, KCNC1, SLC26A9, GORASP2, LURAP1, SPAG9, CLEC7A, SLC7A2, GLDN, HSPA5, INCENP, ATOSA, CTNNAL1, CLPX, PYCR1, CD44, MAML3, TM4SF5, CTTN, ANKRD29, MIER1, AGFG2, BOD1L1, ATP2B3, FCRLB, RND1, EZH1, JMJD7, CRABP2, SANBR, SOS2, VLDLR, RRP7A, KLKB1, KIF5C, CDK17, TAGLN3, SLC2A1, PDZRN3, PDZRN4, PRTFDC1, ASXL1, ATP2B1, GPRC5B, ALAD, TMUB1, GRHL2, AUTS2, MYBBP1A, EML4, FRMD4B, MYO10, UQCRC1, CERKL, ILF3, SHB, GNG2, KBTBD6, SLC44A1, TMEM184A, MFSD8, HERC1, UTRN, HCFC2, SERPINI1, FRMD4A, ALG2, ENTPD3, ST3GAL2, FUT8, FRYL, MUC15, PNP, ELMO3, SAXO6, HIF1A, GMPPB, TM9SF4, GPC1, PGP, SACK1A, SESN2, RAP1GAP, ADAMTS5, WDR46, STK32C, SLC25A13, ETV5, SSBP2, ATP11B, SEL1L3, CRELD1, LMNB2, KDF1, RBM48, HOMER3, CLIC2, EPHB3, TANGO6, BPIFB2, GPR75, AP5B1, UACA, IFT25, ZFP37, USP7, GRINA, FAM174B, SFRP4, AMER1, DLK1, CDH20, ANKRD44, C1QA, MCM10, KCTD14, STARD13, DAGLA, CLSTN2, IRAG2, IL6, S100A8, TMEM59L, NLGN2, BDH1, LRRN4, ATP6V0A1, MALL, MCTP1, PDIA3, DICER1, SESN3, DOC2A, TF, C4BPA, HKDC1, MAPK6, PTX3, COL8A1, DPAGT1, CANX, ACKR1, FMR1, PHYHIPL, AGPAT2, ZNF703, MMP19, SPTBN2, NOX5, SVEP1, IKBKE, BPI, HACE1, KIF12, HPRT1, DYSF, QKI, DSP, GNS, SCAF11, TRPM4, CISH, CBLC, S100A2, CLTA, E2F3, FASN, NYAP1, PCNX3, TMEM97, ASRGL1, LRRC66, CFLAR, LY86, TNS4, CDK19, TNFRSF12A, DPYD, AGL, ANKS4B, ROR1, TMEM53, CTNNB1, DUSP5, HGF, P4HB, SLC29A1, SLC25A39, RHBDL2, MTHFD1, FAT1, LTN1, MEAF6, MAGEL2, LGI2, MEGF10, FMO1, CPD, CCDC190, GYG2, ESRP1, PAPSS1, OSBPL8, RFC1, HM13, NOVA1, ACSL4, TLE6, PTHLH, H6PD, NRF1, SHE, RASL12, MNMIP1, KDELR1, TAF10, CDCA3, CARS2, KIF2C, TC2N, RBL2, INSIG1, STARD9, CASP14, SLC25A32, LMO2, MPP2, BAHCC1, TROAP, C7, NME1-NME2, CIART, PDIA5, LPAR2, DCUN1D3, NECTIN1, FBXL5, TSC22D4, XG, TMEM74, RAB12, TASOR, KLHL24, RTKN2, FOXM1, SUSD1, PKN2, RBPMS2, ART4, RBP1, HDGF, DTNA, RB1CC1, CCR5, NAGA, OLFM4, PDGFD, CCNF, TEF, CLASP2, RASGRP1, FBLN2, NR1D2, LRCH3, IDE, BANK1, MPHOSPH9, CD8B, PDE3B, STK33, SACK1H, PTPRU, TUBA4A, RNASE10, NOL4L, TJP1, EIF4G1, ETAA1, LMO7, GMDS, ARHGEF26, ABHD3, COL13A1, GAB1, NUB1, EML1, ADK, PITPNM3, CCT3, DLG5, ADSL, ADAMTS18, FGF10, KIZ, NHSL2, LOXL4, SYNM, LRRC8D, DCDC2, UBE3A, TOP2A, KCNK10, NAA40, LYVE1, GTF3C3, RRBP1, ABCB9, P4HA2, SLC22A4, TBC1D23, FBLN1, C11orf96, RARRES2, GNE, SP5, XPR1, CCL4, BLTP1, BRD7, FEM1B, TRIP6, NR1H3, RACK1, ADAM15, ALG3, FHL1, OTOGL, NONO, MAP3K3, LAMP3, SLC22A16, PDE5A, ACO1, FGF20, CERS2, ZEB2, LGMN, SND1, TNFRSF6B, EPDR1, CLDN6, TRAP1, PVR, CREBRF, PGAP6, GUCY1A1, KRR1, MEIS1, LRRC57, ECM2, TBK1, CLDN4, FRMD1, ADM, COL8A2, CCDC51, KNOP1, S100G, SLC38A3, ARRDC4, PLCB2, MTFP1, CLCA2, PRC1, HSP90AB1, SLC16A3, ZC2HC1A, ENOX1, GPBP1, YPEL3, IRF1, GANAB, CAV2, IDO1, MMP14, MACF1, MERTK, ST3GAL1, PRR36, RHOU, STRADA, ATP13A2, ROCK1, KCNK5, PGM2, RAB3D, PRKD1, ANKRD1, CCDC82, LRATD1, PCYOX1L, TMEM120A, PCBP4, RHNO1, TFF3, BBS4, PGM1, COL23A1, SLCO4C1, CLIC1, C1orf162, BPGM, FAM50A, NXPH1, PCGF2, MAP7, ATRNL1, CLSPN, HID1, CAVIN2, CSF1, TMEM50B, RECQL4, STK17A, BEND6, KIF18B, SLC33A1, SCD, P2RY14, TMEM208, ZNF365, IGF2R, CCDC159, ADRB2, CREB3L1, SELP, OSTC, SPC24, TMEM229B, RASSF6, RAB18, GINS1, RBBP8NL, MAGI1, NIN, SMIM20, OSMR, STT3A, NHSL1, PDIA6, KCNJ15, CRLF3, STOM, HSD3B7, CRACDL, NIPBL, PPP1R10, TACC1, IRX5, IGFBP3, ETNK1, ELMO1, WDR48, PLPPR4, LIMD1, PLEKHH1, TLE2, NPM3, CD164L2, HOOK1, SCN2B, SFXN1, AFF2, TTK, CR2, FREM2, PLA2G4F, GYPC, ST6GAL1, TSPAN11, CDK2AP2, TPPP3, NRG2, ATP8B1, MYH11, PKDCC, CENPF, ASGR2, B3GAT3, KIF20A, TGFBR3, ST14, POU6F1, DECR1, PRR13, FNDC3B, IFNGR1, IRAK1, VPS54, MPND, ALG5, FGFR1OP2, CD38, H2AX, EFNA4, CSF2, GRK5, CRB3, PTPRM, THRA, IFRD2, GFPT1, CXCL14, TAL1, TSTD2, CAMKK2, PLEKHG6, WWC1, PPFIBP2, ARHGAP33, DFFA, PAQR3, FHIP2A, SERPINE1, MAP2K3, SLC6A16, FZD3, MARVELD3, SYVN1, PRRC2A, PUM2, TRAFD1, SLC7A1, DCC, LEF1, CLDN3, USP40, RNF13, SLC39A8, MID1, C1QB, UBE2T, BRD10, TFR2, SOX6, FRMD3, DOCK4, OLFML1, GPRC5A, ZNRF3, IRX3, ITPR3, IL1RN, MELTF, ILDR2, B4GALT5, HSP90B1, SYNE1, TINAGL1, C17orf58, CLK4, CBX2, PTH1R, USP53, WDR19, CLEC4G, PRDX6, RNASEH2A, FERMT1, TBC1D30, YWHAE, DPP3, DENND6A, CCDC9B, PFKL, NAMPT, PATZ1, PCDH15, FCRL5, SLC25A5, ILDR1, ARFIP2, MAF1, CYB5A, SSC4D, MMP1, ELOVL7, SLC2A10, ACSS2, GATA6, CEACAM20, PHACTR2, FSD2, ZG16, VMP1, MYOZ3, TP63, CCDC120, TCF21, GINM1, SUSD4, TMEM54, LYPLAL1, DNAJC22, ZMYM1, B4GALNT3, IRS1, THBS1, FARSA, DACT2, VILL, HDAC1, RSPO1, TPD52L1, CALCRL, C3, FCMR, MYCT1, IL27RA, SULF1, IQGAP3, HHIPL1, SGSM2, LARP6, C6, KAT2B, UPRT, NOXO1, BRCA2, AASDHPPT, ERCC6L, RFTN2, SLC39A6, PPP1R9A, FYB2, SERTM1, ASGR1, COL17A1, RNF150, PLXNB1, RDH5, TMEM47, LGI3, GNMT, ATP8A2, HSD17B13, PAFAH2, FOLR2, SHCBP1, DNAJC12, CD274, ADGRE1, GCHFR, C5, SLPI, HSPG2, LRRC55, CCN1, C12orf56, EPHB2, DOK5, FGD5, CAMSAP3, SLC45A2, TMEM26, RABEPK, ANXA4, EPHB6, SMO, MMP13, SGPL1, ZBTB7C, AXIN2, NFE2L3, LRRC4C, INPP5K, SLC7A5, TMEM245, RASEF, SEMA6A, TMEM132A, MOCS1, MDK, GLCCI1, PHGDH, S100A9, JMY, AMPD2
Column: JVI.00876-19-sd006.xlsx-OPA_LUAD_LUSC_comparison-Supplementary_Dataset_S6_Genes_differentially_expressed_in_OPA_with_their_human_orthologues_in_LUAD_and_LUSC
Caption: Supplemental file 6

Genes (356): CSF2RB, SOCS3, EREG, YIF1B, NCF2, CSF3, GPR84, CNDP2, SLC15A3, NFKBIA, TALDO1, NAGLU, SLC2A6, NOCT, CPM, NUP58, TCIRG1, STX11, S100A4, MFSD12, MEFV, TLR7, AP2S1, IFI30, SH3BGRL3, CD86, CHI3L1, IL6, TXNRD1, GLMP, FAM91A1, RNASEK, TLR8, SLC6A6, SPHK1, STK16, SERPINB8, RGL1, ADAM28, LAMP1, SOD2, ATL3, FAM111B, NUDT9, MTPN, FURIN, OAZ1, SLC48A1, AKIRIN2, CLEC4E, RAB5C, LGALS8, FXYD5, ITGAM, SLC35E3, LRRC25, CLEC4A, CORO1C, TOR1B, NR1I2, EEIG2, ADPGK, ATP6V1G1, SUCNR1, CCL4, PLEK, CD80, PRDX1, MS4A7, UNC93B1, BRI3, DRAM1, ATP6V0B, BTG3, PICALM, CD5L, GBA1, CSF2RA, CTSZ, SLC35A3, PLXNC1, ENTPD7, TYROBP, TNFRSF1B, CD163, ITGB2, CEACAM21, OSM, TMEM150B, ATP11A, SNX2, VPS18, CIZ1, SPP1, EMILIN2, LGALS3, LYSET, MREG, CTSS, TNFSF8, ATP6V1H, MRPL52, IQGAP2, TLR4, RBM3, GLA, TRPV2, ADAP2, NINJ1, CTSA, MAFG, ALDH3B1, MAP3K8, PVR, CYP27A1, EMB, PTGER2, ASAH1, PLAUR, CYBA, ARSB, FERMT3, FCGRT, TMEM170B, CD300E, PLBD2, SLC23A2, CTSK, CTSC, IL27, CLEC4D, NRP2, FAM20A, NAGPA, SLC35F6, CLEC5A, EIF5A2, GAA, MAD2L2, NOP10, MSN, GNA15, ITGAX, MMP14, YRDC, OGFRL1, PGD, CFD, FCRLB, IQGAP1, THOC5, LIMK1, HBEGF, CTNS, SCIN, FABP5, BLVRB, HMOX1, ENPP1, DAGLB, ATP6V1E1, WFS1, PLEKHO1, RAB38, SLC27A5, SLC66A1, RIPK2, FES, GPR137B, IER3, GAS7, ATG3, ADAM9, ARL4C, ARPC5, RDH5, C1QB, LCP1, CTSH, BBLN, SEMA4G, TMX3, MTHFD1L, LSM1, EFHD2, NAGA, CSF1R, GALNT6, CD14, DNASE2, PSAP, CD84, SIGLEC15, FOSL1, ATOSB, DUSP6, ADORA3, C5AR1, LHFPL2, GPNMB, LACTB, ASRGL1, GUSB, CCL2, CCR5, OSGIN2, SNX18, TSPAN17, LIMS1, SLC39A1, RAP2B, REEP5, IL18BP, TFEC, SCPEP1, EIF4A1, C3AR1, TREM1, TNFSF13B, GNB4, ATP6V0D1, CRABP2, TNFSF9, GAS2L3, GOLT1A, TNFSF15, VAT1, HFE, EMP3, MFSD1, PTAFR, CCDC42, CD44, IL10, MSR1, B3GNT2, FNIP2, CYBRD1, HNMT, MMP9, PGM2, RAB20, ADIPOR1, ATP6V1A, PGAM1, VAV3, FCER1G, PTX3, SLC38A6, NFKB1, CD68, LIPA, FKBP5, LIF, RAB32, MYO1E, ATP6AP1, ANXA5, BCAP31, CREG1, IL18, LRMDA, LITAF, ARG2, CD53, CISH, MRC1, TLR2, MKNK1, CD99, IRAK2, MMP3, VAMP7, STXBP5, IMPA1, RGS20, CTSB, TIMD4, NLRP3, SLC22A23, ATP6AP2, KIAA0930, HTR7, CALHM6, RAB39A, C1orf162, SLC1A5, ZDHHC20, GCHFR, FMNL3, METRNL, RNF181, IL1B, CD164, LAMTOR2, SLC49A3, SRGN, DCLRE1B, DOLPP1, PDPN, C1QA, C17orf67, OSTM1, DNASE1L1, HK3, SPI1, ARL11, TREM2, TNFAIP6, ELOVL5, IL1A, LY96, GRN, TBC1D2, CD83, NDRG1, SDCBP, TNF, VAC14, RNF13, FGR, ADGRE1, NEK6, CYBB, GLB1, NELFCD, LGMN, ATP6V1F, GM2A, RAB31, IL1RN, GPC1, PDGFC, AIF1, NLRP1, CCL8, CAPG, MMP12, CCR1, ANXA4, CSF2, MCL1, TMED3, PLIN2, C1QC, TNIP1, SGSH, GNS, SH2D1B, HEBP1, SH3BP2, C19orf84, SQSTM1, ICAM1, CMTM7, PARVB
Column: JVI.00876-19-sd003.xlsx-Genes_from_Sheep_atlas-ABCA1
Caption: Supplemental file 6

Genes (871): SETD6, DNASE2, NOP10, HDAC9, PML, YRDC, SBSPON, CXCL8, PRSS12, CD28, DOCK10, TALDO1, CYBB, CCL21, GALNT6, FAM20A, EGFR, CXCR6, LDLR, SLC35F6, SLC7A2, PLAA, HSPB1, ANGPT1, RNASEK, SRGN, IL6, KNG1, ATP6V0B, MST1R, TGFB2, SLC39A1, ACKR3, IL1R2, PPARA, HTR7, GUSB, HYAL2, STAT5B, LOXL2, STK39, OLR1, MFSD1, MS4A2, SMPDL3B, NRP2, CTSA, C1R, SERPINF1, ITGAV, PIK3CB, CUEDC2, TSPAN2, TNFSF13B, CD53, LTA, CCL5, IL2RA, MREG, DROSHA, TIRAP, FZD5, MRPL52, SLC1A5, TMEM170B, CCR1, TNF, PTGIS, BIRC3, RIGI, MACIR, CCL14, PLIN2, CSF2RB, ADGRF5, UGT1A1, CDH5, MAPK14, RAB39A, CD55, SCARB1, IL17RB, MAD2L2, GLA, PGAM1, NFKBID, TNFRSF19, C7, IL17RE, HEBP1, ITGAX, GHSR, TNFRSF6B, SERPINA1, HK1, ACE2, SERPING1, COLEC12, MARCO, ACKR4, MTPN, IL18RAP, S100A12, PPARG, NAGLU, CDK19, IL1RAP, TMED3, SMAD3, JAK3, APP, STAB1, CALCRL, SUCNR1, IRF7, SYT11, CCL26, TCIRG1, PNMA1, OSGIN2, FXYD5, FYN, HHIPL1, BCL6B, RHBDD3, TFEC, CFD, CIZ1, ACP5, HNMT, OAZ1, CSF1R, SERPINC1, LGALS8, INHA, SEMA7A, PTPN2, CYP26B1, CCR4, RNF181, FASLG, PRKD1, S100A8, ROR2, TBK1, VAC14, ANXA4, RAB5C, ALOX15, ZYX, CMKLR1, A2M, CR2, CLOCK, BTG3, AGER, MYLK3, C1QC, C1QA, GHRL, ADGRE5, BCL2L1, NPR2, CD300E, SLC27A5, GCHFR, CCL17, SPHK1, L3MBTL3, IL4R, NPFF, KIAA0930, MAPK13, TNIP1, PROS1, TMIGD3, AIF1, PHB1, CTSH, FFAR4, TBC1D23, SOD2, MVK, GATA3, CLEC4D, ATP6AP2, NFAM1, PRCP, TIPE2, ATG3, PARP1, IL23A, ATP6V1E1, MMP14, INHBA, SNX18, MGLL, NGFR, CFI, LYZ, CLEC5A, IL18R1, CORO1C, PTX3, C1QBP, CD84, GBP5, CTSZ, SPG21, TLR6, THBS1, POLB, FURIN, ZBTB46, PTGER4, KLF4, SMAD1, SLC2A6, TPST1, TGFB3, REEP5, SCARA5, SLC35E3, SIGLEC1, CTSC, APOD, TLR3, ATP6V1H, UNC93B1, LYSET, SPP1, FMNL3, FAM91A1, CHST4, CCL25, EMP3, CD14, RAP2B, BCL3, ELOVL5, CMTM7, PTGDR, NINJ1, FN1, NFKB2, MCOLN2, MS4A7, NLRC4, DLL1, DUSP10, C9, NMI, MAPK9, IFI30, ACOD1, STAT3, MGST2, DNASE1L3, NAGA, WFDC1, TNFSF8, IL1RN, HSPG2, NLRP6, NUPR1, LACTB, VAT1, MAP2K3, ACVR1, TLR4, TNFRSF21, SLC6A6, ALOX5, CREG1, AGTR1, TNIP3, NCR3, SCG2, RNF13, TBC1D2, ENPP3, RORA, PRDX5, ABCG1, MST1, ADORA3, LIAS, LOXL4, CCRL2, NOS2, MAPKAPK2, LGALS3, LIF, IL27, CDH17, EIF2AK1, FANCA, TIMD4, GLMP, NDFIP1, CCR3, C1S, IRAK3, PTGER2, PLGRKT, HFE, CTSK, RASGRP1, PARK7, SCPEP1, CSF2, ERRFI1, GNS, SLC49A3, DOLPP1, AP2S1, TRPV2, IRAK2, FCRLB, SNX2, CD40, SSC5D, CD6, GAS6, CCR6, PLAUR, STXBP5, PTAFR, EP300, IGFBP4, NUP58, HYAL1, TNFRSF8, MTHFD1L, IL17RC, LIMS1, ATM, FAS, CD5, ATOSB, SOCS3, BLNK, DCLRE1B, APOA1, METRNL, CYBRD1, NFX1, TNFRSF11B, CTSL, CELA1, CD34, SGSH, PLEK, C5AR1, GOLT1A, LXN, ARL11, KDM6B, ATP6V1F, FOS, ARPC5, NCF2, F2R, SLC11A1, CHST2, PDE2A, PICALM, CISH, RELB, SH2D1B, RAB38, NUP85, MAPT, ADAM28, DAB2IP, HIF1A, MMP28, LSM1, SBNO2, ESR1, NOTCH1, SH3BP2, CLEC4A, GAS2L3, RIPK1, CTSS, B4GALT1, ATRN, CTSB, IDO1, MEP1B, AGTR2, PIK3CA, CYP27A1, PPARD, OGFRL1, ARG2, DHX9, PRKCZ, TNFSF15, FABP4, C5, CNR2, BDKRB2, NOTCH2, NFKBIA, IL18, TGFB1, NOCT, ELF3, RBPJ, TFR2, F3, PTGS2, GNA15, PARP4, NLRP3, HGF, CCR2, JAK2, LY96, IL6ST, FCER1G, MEF2C, FFAR2, COPS5, GJA1, TREM1, HRH1, SEMA4G, ENPP1, CD44, CASP4, SLC35A3, ICAM1, MCL1, CD200, ITGA2, HCLS1, TREM2, MSR1, TACR1, PSTPIP1, ATP6V0D1, TRIB1, ADORA2B, ALOX5AP, BMP4, HDAC4, PLA2G10, GM2A, IL17B, ASH1L, C1QB, TYRO3, NOD1, LFNG, MEFV, ITGAL, SELP, GAS7, PSMB4, RPS6KA5, PLBD2, FOXP3, IL1R1, FOSL1, DAGLB, RELA, TICAM1, KIT, P2RX1, HDAC5, PTK2B, ITIH4, ARL4C, MRC1, BTK, LRP1, LRRC25, KARS1, ANXA1, CD40LG, CD47, FOLR2, SELENOK, PRKCA, IL6R, NFKB1, CXCL13, C3AR1, ATL3, PDCD4, LY86, TXNRD1, NOX4, TCP1, NLRP1, GPRC5B, SCARA3, FNIP2, BIRC2, SLC15A3, PLA2G7, CXCR4, BBLN, TMPRSS2, IL1A, FADD, IL18BP, IL10, CRTC3, ATP6V1A, GBA1, S100A9, STAP1, TLR10, FKBP5, CASP8, CHUK, SPI1, ACKR1, CD83, CCL2, PGD, TLR8, S100A4, C1orf162, TNFRSF11A, ITGB2, TINAGL1, PLEKHO1, CD80, PGLYRP1, THOC5, LYN, EMB, IL36R, AKIRIN2, PTGS1, TMEM150B, RARRES2, ANO6, TMX3, SDCBP, NR1H2, BCL6, WFS1, OGG1, CAMK1D, UBE2L3, CYSLTR1, IMPA1, HK3, FAM111B, NFKBIZ, SERPINF2, S1PR3, TMPRSS3, GNB4, F11R, EPHX2, ATP6V1G1, NRROS, AGT, RICTOR, ITGB6, AXL, PVR, CHID1, CCR5, GGT5, GRN, DUSP6, TMPRSS13, TOR1B, VPS35, CD4, CFP, FES, MMP9, S100A13, IL33R, PDE1B, SNX4, EFHD2, CDO1, IFIH1, GSDMD, PRKCH, FNDC4, JUN, WNT5A, ALOX15B, CXCL11, ADGRE1, RAC1, CRABP2, CD19, SERPINB8, PANX1, TYROBP, PARVB, PIK3AP1, MAFG, PRDX1, GPC1, MAPK1, ADPGK, HNRNPA0, NFATC4, HBEGF, GLB1, GPR68, CD27, NOD2, CXCL16, PRKCD, ARSB, BRI3, UBE2J1, CD81, ADA, ASAH1, ETS1, CXCL10, RGL1, NELFCD, C6, NT5E, BRD4, NR1D2, NEK6, EIF4A1, RPS6KA4, GPSM3, OTUD7A, TSPAN17, BMP2, IKBKG, LGMN, MFNG, DCSTAMP, TLR5, HMOX1, C5AR2, NDRG1, IL16, TNFRSF25, STK16, TLR1, LTBR, TNFSF9, CX3CR1, HRH4, RAB32, LITAF, PSAP, NLRC3, SLC23A2, VNN1, CSF1, RAB31, FCGR1A, HYAL3, LTB4R, TNFAIP6, JMJD6, NLRP12, HCK, PDGFC, NUDT9, TBXA2R, DNASE1L1, TLR2, FCGRT, TLR7, TRPV4, MEGF10, MMP12, SOAT1, SHARPIN, PRKCQ, CXCR3, ITPKB, RIPK2, LOXL3, SCIN, ADAM9, ABCA5, SLC48A1, CD99, IL34, SPN, MYO1E, LAT, F8, MAVS, ZC3H12A, GPR137B, OSMR, SQSTM1, IL1B, EREG, NFE2L1, PIK3CD, MMP25, SCARF1, TNFRSF1B, CPM, CD164, PRKCE, LPL, RBM3, CARD9, TNFRSF4, OTULIN, PXK, ETV3, LRRK2, SLC38A6, SYK, CHI3L1, JAM3, CCL8, CLEC4E, EEIG2, FCGR2B, CCR7, EMILIN2, MFSD12, NFE2L2, TNFRSF18, CAMK4, CD180, PIK3CG, RDH5, NOX1, ABR, IQGAP1, ENPP2, CD96, PTGES, CSF2RA, SCUBE1, UNC13D, PLXNC1, VPS18, RAB20, ATP11A, ALDH3B1, PGM2, DNASE1, OSTM1, CCL4, SCGB1A1, SNAP23, GAA, KLKB1, EIF5A2, GPNMB, LIMK1, SSC4D, LCK, SUSD4, CNDP2, BLVRB, CXCL9, PLSCR4, CX3CL1, ATP6AP1, ABCA1, CD5L, FANCD2, CCL19, PBK, SLC66A1, SOCS5, TNFAIP3, NDST1, BCAP31, NAGPA, BMPR1B, ANXA5, BPI, FABP5, P2RY12, TGM2, CD86, CD68, PGBD1, ENDOU, CIITA, RELT, CTNS, TMPRSS4, YIF1B, ITGAM, B3GNT2, TEK, MYO18A, RB1, CD93, SERPINE1, ZDHHC20, ASRGL1, CHST1, FGR, IL20RB, IL31RA, TRIL, MAP3K8, CD59, DOCK11, REL, IQGAP2, MAPK7, ENTPD7, CLEC7A, IL33, AOAH, IRF3, LGALS3BP, CCL22, ZFP36, CD74, VAV3, FERMT3, ADIPOR1, IKBKB, EDNRB, CYBA, ECM1, APOE, LHFPL2, VAMP7, NR1H3, ADIPOQ, IL15, NFATC3, SCN9A, ADAMTS12, IER3, ASS1, DRAM1, CREB3L3, CPTP, ELANE, STX11, P2RX7, ABCF1, NLRX1, CAPG, SIRT1, ADAP2, F2RL1, CD163, NFRKB, LIPA, PRG4, PLA2G2D, PER1, LCP1, LAMP1, AFAP1L2, NAIP, KRT16, MSN, MAPK3, ITCH, MKNK1
Column: JVI.00876-19-sd003.xlsx-Gene_expression_in_sheep-Sheep_gene_symbol
Caption: Supplemental file 6

Genes (983): NLRP6, CMTM7, DROSHA, GALNT6, PROS1, ITGA2, PTGES, MS4A7, PLA2G10, PHB1, TCIRG1, MAN2B1, CFHR5, RBM3, PLSCR4, OSMR, NFAM1, ABCG1, AIMP1, PANX1, ALOX15B, UNC13D, ABR, MTPN, HEBP1, DUSP6, FADD, RNASEK, FZD5, MTHFD1L, LTB4R, C1QB, LYN, SIGLEC10, PTGS1, DHX9, SIRPB1, SELP, AGT, SLC23A2, CD53, PGBD1, IKBKB, MCL1, ELANE, RB1, CXCL6, TLR4, CLOCK, CD5, C1orf162, TYROBP, RAB32, HYAL3, TMED3, NRP2, CHST4, AOAH, ZBTB46, ETS1, FASLG, C4BPB, IL17RE, ITIH4, TFEC, LAMTOR2, SCARA3, EMB, B3GNT2, SEMA4G, CNR2, TBC1D2, CYBRD1, ARG2, APOD, IL2RA, TLR2, DUSP10, TMSB4X, CARD9, CXCR1, S100A4, SOCS5, RHBDD3, APOA1, CEBPB, ASRGL1, CLEC5A, NPFF, CMKLR1, IL27, CXCL9, LY86, TLR10, LFNG, LGMN, FERMT3, HIF1A, ENPP2, DMBT1, NINJ1, LIMK1, CTSB, DNASE2, KNG1, CIITA, TLR8, GHRL, HEXA, UBE2L3, ENPP1, ANXA5, NFE2L2, TLR3, GSDMD, ANGPT1, PIK3CA, ITGB3, NAIP, IL1R1, OGG1, NFX1, PLA2G4B, IRAK2, TIRAP, TSPAN2, BST1, CIZ1, SRGN, LXN, PER1, BCAP31, SDC1, SELENOK, ATRN, SQSTM1, CCL2, C4B, ADORA2A, PF4, TGFB3, MYD88, C6, SLC15A3, BCR, CSF2, CAMK1D, RAP2B, LRRC25, RICTOR, SCIN, PRKD1, ARL11, CD46, USP18, CCR3, TPST1, PSAP, ENPP3, TMED7-TICAM2, NUPR1, ADORA2B, FNIP2, KIT, SDCBP, TNFRSF6B, CD4, HGF, ITCH, GAS6, IL16, CLEC7A, SLC6A6, MGST2, IL18, CRABP2, BMP2, SARS1, ANXA1, SMAD3, LITAF, GATA3, IL18R1, AHCY, IL33, CCL21, LGALS8, WFS1, IL17RB, VAV3, CTSH, EEIG2, GPR42, PLAA, ASS1, CCL22, NAGPA, ERRFI1, XCL1, JAK3, UBE2F, MMP28, VAMP8, TNFAIP3, CD28, EGFR, APOE, PTPN2, PLIN2, TNFSF15, IL1R2, SCARF1, NGFR, LCK, CELA1, CLEC4E, TALDO1, SIRT1, IRF3, GNS, GLA, PDCD4, ADAP2, NPL, CCR5, LOXL2, IL33R, FAM20A, RPS6KA4, ARPC5, GLB1, TMPRSS4, CYP26B1, KDM6B, EIF5A2, CLEC4D, ADAM28, MYO18A, PIK3CG, NFKB1, PTAFR, C3, MFNG, NFATC4, TNIP3, CRTC3, DCLRE1B, MCOLN2, CD34, TBK1, PRKCQ, TYRO3, EIF4A1, IL34, ATP6V1A, TRPV4, IL1RAP, MRPL52, EPHX2, PLEK, PPARA, TNFSF9, LPL, TREM2, GM2A, CTSD, MEGF10, CX3CL1, ATP6V0C, GGT5, LY96, BPI, CREB3L3, VPS35, TGFB2, IQGAP2, KLF4, GOLT1A, LTBR, INHBA, ACP5, FLVCR2, EGR1, CCRL2, C5AR1, ATOSB, VAT1, CREG1, ITGB6, TLR1, MAPK14, CCR7, GAS2L3, TSPAN17, CCL19, SERPINF1, IFIH1, MEF2C, ADGRE5, CXCL10, SPON2, RPS6KA5, SCARB1, SERPINA1, UNC93B1, CHID1, ABCF1, SYK, GHSR, FOS, CD96, SUSD4, CD14, CD47, BCL6, IDO1, NCR3, SLC25A44, MKNK1, PLA2G2D, MAPK13, CALCRL, GPNMB, ROR2, SLC2A6, ALDH3B1, FABP4, LGALS3BP, CR2, HSPG2, NFKB2, THOC5, AKIRIN2, CCL8, CHST1, BAP1, PNP, BST2, RELT, RAC1, FCER1G, RNF181, RDH5, MYLK3, SBNO2, ATL3, BCL2L1, PNMA1, BIRC2, ATP6V0B, NMI, HP, C9, RNF13, CTNS, RIGI, FAM111B, NT5E, PXK, IL17D, ADGRF5, CD84, LHFPL2, IL18BP, NOX1, TNFRSF1A, ELF3, CXCL8, ITGAX, A2M, IL1A, AFAP1L2, LSM1, HMOX1, ADORA3, SIGIRR, HHIPL1, CCL25, RGL1, PRDX1, SPG21, NLRP1, S100A8, OTULIN, PRKCH, LRRK2, CAMK4, FKBP5, NCR3LG1, CEBPA, P2RX7, FCGR1A, PDGFC, SERPINB8, TIPE2, SPHK1, S100A12, NUP85, RAB38, YIF1B, ANXA4, MARS1, REEP5, TNFRSF10B, BLNK, GGTLC3, PARP1, GAB3, SLC35A3, NR1D2, HNMT, EIF2AK1, SPI1, TICAM1, CLU, HNRNPA0, FCRLB, SYT11, MED7, EFHD2, TNFRSF1B, PGD, PTGER2, SCN9A, MVK, ATP6V1F, INHA, CD83, LCP1, IL17B, HFE, VEGFA, KLKB1, C7, FABP5, PSTPIP1, ATP6V1E1, SNX2, STK16, LTA, TNFRSF19, MEFV, TNFRSF21, ZYX, SLC11A1, TMEM170B, RAB39A, MAPK9, GPC1, F3, FOLR2, ACKR1, FNDC4, TNFRSF11B, HLA-DRB5, CISH, SELENOS, RAB31, CCL14, PICALM, CXCL11, TXNRD1, NLRC4, AGER, TGM2, NAGLU, IL10, SLC27A5, APP, BBLN, STAB1, LRP1, ENTPD7, STAP1, SERPINF2, RAB5C, HCK, DPP7, PLXNC1, GATA2, STK39, CD68, IL6ST, PTGIS, CCL18, ABCA5, CTSZ, LGALS9B, SUSD2, IL31RA, SFTPD, MACIR, CCR2, CYBB, PIK3AP1, SERPINE1, PLBD2, GNPDA1, MFSD1, ASH1L, TACR1, CDH17, PGLYRP1, MYO1E, ADAM9, PRKCD, IQGAP1, NOTCH2, IKBKG, MAFB, CD300A, CTSL, IL10RB, NDST1, P2RX1, NEK6, BDKRB2, ACOD1, STXBP5, WFDC1, SGSH, PSMB4, LACTB, FAM91A1, BMPR1B, ADIPOR1, C1QA, TNFRSF4, DOLPP1, PRG4, RELB, SSC5D, CCL4, TNFSF8, HCAR3, CCL17, CTSC, COLEC12, ZFP36, PLEKHO1, SCG2, CD80, OTUD7A, MCPH1, TNFRSF18, HRH4, TAFA3, ACVR1, DOCK10, OGFRL1, ZC3H12A, LGALS3, WNT5A, GBP5, ASAH1, UBE2J1, CPPED1, ALOX15, MMP9, ITPKB, MAD2L2, PLSCR2, RBPJ, BCL6B, CUEDC2, AP2S1, CYP27A1, GPR68, FXYD5, NOTCH1, C1QC, GLMP, PTK2B, TBXA2R, SCARB2, SCPEP1, EMP3, GPER1, NFRKB, OSTM1, LIPA, DNASE1L1, TIMD4, RIPK1, MEP1B, NFKBIZ, PDXK, CD6, ADAMTS12, CXCR4, CTSA, FCGR2A, TFR2, SLC22A23, PDPN, NR1H2, GJA1, SEH1L, MAP3K8, CD99, NDFIP1, CORO1C, TRIB1, TMEM256, MMP25, FANCD2, SMAD1, NOCT, HSPB1, LAT, CTSS, TNFRSF25, IL23A, LOXL4, CNDP2, PTGDR, PRKCA, SNX4, DDT, CD40LG, CCL5, BRD4, UGT1A1, AGTR2, C5AR2, CCR4, LIF, ID2, GUSB, NOD1, ABCA1, MGLL, PGM2, DNASE1L3, DCSTAMP, SH3BP2, ATP6AP2, PPARG, TNFRSF11A, CASP8, HYAL1, SLC7A2, MMP12, ALOX5, TBC1D23, JMJD6, NOS2, S100A13, C3AR1, MAFG, FFAR2, TNFAIP6, SERPING1, SNAP23, PRKCE, CD164, LIAS, DNASE1, MAPT, ADPGK, NLRP12, GNB4, STAT5B, DAGLB, SRXN1, ICAM1, FCGR3A, HDAC5, TMPRSS3, RARRES2, CDO1, CCR6, CHST2, BIRC3, SLC39A1, ITGAV, VAMP7, DAB2IP, ACE2, PTGS2, TLR7, PDE2A, BMP6, SLC35F6, ADA, ATG3, VNN1, EMILIN2, CD93, IER3, NAGA, ITGAM, BCL3, APOL3, RORA, GRN, PML, IL18RAP, FOSL1, KIAA0930, F11R, IL36R, HMGB1, KARS1, SNX18, ATP6V1H, PTGER4, CCR1, MSR1, MRC1, IRF7, PDE1B, REL, LAMP1, ATP6AP1, JAK2, BTG3, SCARA5, SHPK, ITGB2, NR1H3, CSF1R, MAPK3, FCGRT, SLC48A1, NPR2, SOCS3, MAPKAPK2, ATP6V0D1, SUCNR1, PLEKHO2, POLB, PYCARD, ECM1, BRI3, IL20RB, YRDC, CCL26, MFSD12, METRNL, TMPRSS13, HDAC9, SPP1, TMPRSS2, CSTB, EP300, PIK3CD, MARCO, CYSLTR1, DLL1, ZDHHC20, SCGB1A1, PLA2G2A, SETD6, TINAGL1, NUP58, GPR137B, PLAUR, IL1RN, KRT16, MAPK1, EREG, HTR7, LOXL3, CFI, CXCL1, FYN, TLR6, LIMS1, TOR1B, CSF1, BTK, PVR, MST1, CFP, SPN, PRKCZ, SOAT1, SERPINC1, PARVB, TLR5, CXCL16, CPM, SEMA7A, CALHM6, PTGER3, NOX4, XIAP, SLC35E3, GPRC5B, STX11, DOCK11, CPTP, CCL15, CXCL13, PARK7, GAA, NOP10, BMP4, FOXP3, F8, NFE2L1, IL6R, NOD2, CX3CR1, MMP14, ADIPOQ, F2R, CSF2RB, ATM, GCHFR, EDNRB, RAB20, ACKR3, OLR1, FANCA, LDLR, TNFSF13B, ENO1, CHI3L1, IRAK3, FES, TNFRSF8, P2RY12, NFKBIA, IL4R, SMPDL3B, HBEGF, FCN2, MSN, IGFBP4, IFI30, CD180, CD27, SSC4D, NUDT9, RASGRP1, CD59, S100A9, UAP1L1, TMEM150B, HK3, SLC38A6, CD40, NRROS, PRCP, NDRG1, FURIN, FGR, TMIGD3, PLA2G7, DUSP5, NLRX1, DRAM1, GBA1, FN1, S1PR3, ADGRE2, TNIP1, JAM3, CAPG, ENDOU, SHARPIN, BLVRB, IL17RC, HK1, PTX3, CD300E, SCUBE1, STAT3, TRPV2, LYZ, HRH1, NLRC3, FKBP1A, NFKBID, THBS1, MST1R, PRDX5, PRSS12, HCLS1, JUN, CASP4, TEK, ETV3, VCAM1, CLEC4A, ATP11A, TRIL, CD36, CD200, COPS5, SLC66A1, GPSM3, AMDHD2, CD86, C1S, CHUK, AGTR1, RNASET2, CD74, MS4A2, TCP1, B4GALT1, FFAR4, TMX3, PLGRKT, LYSET, VAC14, ALOX5AP, GNA15, CYBA, ESR1, CXCR3, CD81, GAS7, C1R, SERPINB2, HYAL2, RELA, CD44, SBSPON, CFD, PGAM1, IL6, AKR1C2, IL1B, CD19, PIK3CB, ACKR4, ADGRE1, NCF2, L3MBTL3, TNF, VPS18, ELOVL5, PPARD, ARL4C, ANO6, CDK19, AIF1, PBK, CTSK, THEMIS2, C1QBP, FMNL3, PARP4, IL15, ITGAL, TGFB1, ARSB, IMPA1, FER, ATP6V1G1, IL17RA, NFATC3, C5, RIPK2, NLRP3, SH2D1B, SLC1A5, CD55, MREG, FAS, CD163, CD5L, NELFCD, TRIM5, SIGLEC1, MAP2K3, CDH5, CXCR6, TREM1, AXL, MAVS, OSGIN2, F2RL1, HDAC4, CCN3, SLC49A3, CSF2RA, OAZ1, MAPK7
Column: JVI.00876-19-sd003.xlsx-Gene_expression_in_sheep-Human_gene_ID
Caption: Supplemental file 6

Paper: PMC6803282 (part 3 of 5)
